Source: Rummagene, which extracts columns of genes from supplementary tables. Genes are given as human symbols even where the study used another organism, and not in the table's order.

Genes (17): ATM, BRCA1, BRCA2, CHEK2, ERCC1, FANCA, FANCD2, MLH1, MRE11, MSH2, MSH3, PARP1, RAD50, RAD51, TP53, WRN, XRCC1
Column: fonc-14-1478078.nxml-Table_1-Gene_symbol

Paper: PMC11968681
